Source: Rummagene, which extracts columns of genes from supplementary tables. Genes are given as human symbols even where the study used another organism, and not in the table's order.

Genes (20): BLM, BRCA1, BRCA2, GEN1, MRE11, PPP4R2, RAD50, RAD51, RAD51B, RAD51C, RAD51D, RAD52, RAD54L, RECQL4, RPA1, SLX4, TOP3A, WRN, XRCC2, XRCC3
Column: DataSheet_1.xlsx-Supplementary_Table_1-Supplementary_Table_1_HR_gene_list_in_this_study
Caption: and molecular characteristics of patients carrying BRCA1/2 or HR gene mutations are shown ( **Supplementary Tables 2**)  Click here for additional data file

Genes (6): ATM, BLM, BRCA2, MRE11, RAD51C, WRN
Column: DataSheet_1.xlsx-Supplementary_Table_3-Unnamed_12
Caption: and molecular characteristics of patients carrying BRCA1/2 or HR gene mutations are shown ( **Supplementary Tables 2**)  Click here for additional data file

Genes (15): ATM, BLM, BRCA1, BRCA2, GEN1, MRE11, RAD50, RAD51D, RAD52, RAD54L, RECQL, RECQL4, SLX4, WRN, XRCC2
Column: DataSheet_1.xlsx-Supplementary_Table_4-Unnamed_12
Caption: and molecular characteristics of patients carrying BRCA1/2 or HR gene mutations are shown ( **Supplementary Tables 2**)  Click here for additional data file

Genes (11): BLM, BRCA1, BRCA2, GEN1, MRE11, RAD50, RAD51C, RAD54L, SLX4, WRN, XRCC2
Column: DataSheet_1.xlsx-Supplementary_Table_5-Supplymentary_Table_5_Univariate_Cox_hazard_analysis_of_each_HR_gene_associated_with_progression-free_survival_and_overall_survival
Caption: and molecular characteristics of patients carrying BRCA1/2 or HR gene mutations are shown ( **Supplementary Tables 2**)  Click here for additional data file

Paper: PMC9794762
